Paper: PMC10230276
Gene lists read by software from the paper's tables and supplementary files (Rummagene). Names were converted to human gene symbols, whatever the organism studied; row order is not kept.

Column: DataSheet_1.pdf-2-BMP4
Caption: 2.5 software (Zeiss). Detailed information on the primary and secondary antibodies are given in **Supplementary Table 1**  Click here for additional data file
Genes (6): MMP7 KRT8 CDH2 VIM ITGB6 UCN3

Column: DataSheet_1.pdf-3-Gene
Caption: 2.5 software (Zeiss). Detailed information on the primary and secondary antibodies are given in **Supplementary Table 1**  Click here for additional data file
Genes (9): GJA1 PUF60 CXCL3 TTYH3 OLFML2B CXCL1 PSG4 SCRN2 CPSF6

Column: DataSheet_1.pdf-4-GPNMB
Caption: 2.5 software (Zeiss). Detailed information on the primary and secondary antibodies are given in **Supplementary Table 1**  Click here for additional data file
Genes (5): IL11 TFPI2 SFRP4 IL13RA2 CXCL8

Column: DataSheet_1.pdf-5-Gene_symbol
Caption: 2.5 software (Zeiss). Detailed information on the primary and secondary antibodies are given in **Supplementary Table 1**  Click here for additional data file
Genes (11): EDIL3 C1RL ENPP2 HLA-C MXRA5 CCDC80 OLFML3 PDGFRL COL3A1 GPX3 TNC
